Paper: PMC6669816
Gene lists read by software from the paper's tables and supplementary files (Rummagene). Names were converted to human gene symbols, whatever the organism studied; row order is not kept.

Column: Table_1.xlsx-Artemisiae_vulgaris-Unnamed_7
Caption: tools used to identify the gene or proteins systematically. KEGG pathway information was retrieved (**Supplementary Table 1**)  Click here for additional data file
Genes (9): UGCG CYP2A6 ACHE ADH1A CYP1A2 CES2 ADH1B ENPP2 AKR1C1

Column: fphar-10-00782.nxml--Target_gene
Caption: s, and 72°C for 30 s. The PCR primers were used as shown in **Table 1**  Primers used for quantitative real-time PCRNrf2HO-1NQO1GCLCGSTA2UGT1A1UGT1A6UGT1A9SULT1A1SULT2A1CYP2E1GAPDH
Genes (11): GAPDH UGT1A9 UGT1A1 SULT2A1 SULT1A1 HMOX1 UGT1A6 GSTA2 NQO1 GCLC CYP2E1
